Source: Rummagene, which extracts columns of genes from supplementary tables. Genes are given as human symbols even where the study used another organism, and not in the table's order.

Genes (7): IL31 IL17A TNFRSF4 TSLP IL13 IL22 CRLF2
Column: v1.xml-Table_1-Target

Paper: PMC8715858
